Paper: PMC9729285
Source: Rummagene, which extracts columns of genes from supplementary tables. Genes are given as human symbols even where the study used another organism, and not in the table's order.

Column: DataSheet_1.csv--x
Caption: signature database (15), used to select qualified candidate genes in the present study ( **Supplementary Table S1**)  Click here for additional data file
Genes (84): ADCY1 ADORA1 ADRB1 ATG7 BMAL1 BMAL2 BTRC CLOCK CRTC1 CRY1 CRY2 CSF2 CSNK1D CSNK1E DDB1 EZH2 FBXL12 FBXL17 FBXL3 FBXL6 FBXW11 FBXW7 GHRL GNA11 GNAQ GSK3B HDAC3 HNRNPD ID2 KLF10 MAGED1 MAGEL2 MAPK10 MAPK8 MAPK9 MTA1 NLGN1 NONO NR1D2 NR1H3 NR2F6 OPN3 PASD1 PER2 PER3 PHLPP1 PIWIL2 PML PPARA PPARG PPARGC1A PPP1CA PPP1CB PPP1CC PRKAA1 PRKAA2 PRKDC PROX1 PSPC1 PTGDS RBM4 RBM4B ROCK2 RORA RORB RORC SFPQ SIAH2 SIK1 SIN3A SPSB4 SRRD SUV39H1 SUV39H2 TARDBP THRAP3 TIMELESS TOP2A TP53 UBE3A USP2 USP7 USP9X ZFHX3

Column: DataSheet_3.csv--gene
Caption: that 42 of these were differentially expressed between the low- and high-risk groups ( **Supplementary Table S3**)  Click here for additional data file
Genes (58): BTLA BTN2A1 BTN2A2 BTN3A1 BTNL9 CD200 CD200R1 CD209 CD226 CD244 CD27 CD274 CD276 CD28 CD40 CD40LG CD44 CD47 CD48 CD70 CD80 CD86 CD96 CEACAM1 CTLA4 DLX3 HAVCR2 HHLA2 ICOS ICOSLG IDO1 KIR2DL4 KIR2DS4 KIR3DL2 LAG3 LAIR1 LGALS9 NRP1 PDCD1 PDCD1LG2 PVR SIRPA TDO2 TIGIT TMIGD2 TNFRSF12A TNFRSF14 TNFRSF18 TNFRSF25 TNFRSF4 TNFRSF8 TNFRSF9 TNFSF14 TNFSF15 TNFSF18 TNFSF4 TNFSF9 VTCN1
